Paper: PMC13665058
Source: Rummagene, which extracts columns of genes from supplementary tables. Genes are given as human symbols even where the study used another organism, and not in the table's order.

Column: v1.xml-Table_6-Antibody
Genes (8): ALK, ANO1, CD34, DES, KIT, PDGFRA, SOX10, STAT6
